Paper: PMC3605887
Source: Rummagene, which extracts columns of genes from supplementary tables. Genes are given as human symbols even where the study used another organism, and not in the table's order.

Column: v1.xml-TABLE_I-Unnamed_0
Genes (7): TARDBP, VAPB, ALS2, SPG11, ANG, FUS, SETX
